Paper: PMC6889594
Gene lists read by software from the paper's tables and supplementary files (Rummagene). Names were converted to human gene symbols, whatever the organism studied; row order is not kept.

Column: mmc3.xlsx-wabi_chipatlas_2019-0507-2015-3-Table_ST3_Related_to_Figure_4_List_of_Tumor_AR_binding_sites_from_reposited_databases
Caption: the AR cistromes found in the database search were identified in prostate cancer models. **Table S3**  Table S3. List of Tumor AR Binding Sites from Reposited Databases, Related to Figure 4
Genes (8): AR, FOXA1, HNF4G, NKX3-1, NR3C1, PGR, PIAS1, SUMO2
